Paper: PMC3318901
Gene lists read by software from the paper's tables and supplementary files (Rummagene). Names were converted to human gene symbols, whatever the organism studied; row order is not kept.

Column: EDR2012-168602.pdf-5-Unnamed_4
Genes (6): CP, HP, MASP2, PSCA, SERPINA1, TF
